Paper: PMC5940825
Source: Rummagene, which extracts columns of genes from supplementary tables. Genes are given as human symbols even where the study used another organism, and not in the table's order.

Column: 41467_2018_3621_MOESM4_ESM.csv--gene
Caption: of expression levels. Also, the pathogenicity of some of the ClinVar entries has been questioned3**1**  Supplementary Data 1
Genes (146): PTPN22 NOD2 PADI4 TUB SUMO4 PPARGC1B PSEN2 IL2RA MC4R DRD3 PTEN TLR4 CEP19 NRG1 TBC1D4 ABCB1 C3 POMC ARMS2 PLAGL1 HLA-DRB1 APBB2 AKT2 IRS2 VEGFA IL10RB GPD2 ABCC8 CX3CR1 BLMH APOE IGF2BP2 HTR2A ADRB2 PRODH A2M SHANK3 ABCA4 CAPN10 CCR5 WFS1 CFH SLC9A9 UCP3 SHANK2 HFE CFI PTPN1 IRF5 CARTPT FBLN5 EIF4E TCF7L2 HMGA1 IL1RN ZFP57 NTRK2 MAPK8IP1 MTHFR HNF4A CFB ACE BLK PAXIP1 APP PLEKHA1 HNF1A SLC30A8 HMCN1 INSR ADAM10 IL10RA C2 GHRL DAO CTLA4 DISC1 APOL2 PPARG ITPR3 CNTNAP2 CFHR3 SLC19A2 HNF1B NRXN1 SOD2 CIITA GLIS3 IRGM SLC2A2 AGRP DNAJC3 GCGR SIM1 HTRA1 LIPC SDC3 CST3 MPO RTN4R CEL MTNR1B NOS3 ERCC6 NFKBIL1 APOL4 SLC1A1 AVP IRS1 CFHR1 DTNBP1 NR0B2 RETN CD244 CCN6 SORL1 APPL1 PLD3 PDX1 PON1 SLC22A4 IL6 AQP2 MIF CDKAL1 DCAF17 KLF11 INS IL10 CHD8 PLAU KCNJ11 ATG16L1 DYRK1B CHI3L1 EPO IL23R ADRB3 PSEN1 AKT1 GCK COMT OAS1 LEP PTF1A ENPP1
